Paper: PMC9132054
Source: Rummagene, which extracts columns of genes from supplementary tables. Genes are given as human symbols even where the study used another organism, and not in the table's order.

Column: SC-013-D2SC00918H-s002.xlsx-Table_S2-Unnamed_5
Genes (10): H2BC13, H2BC5, H3-3A, H4C1, HMGN1, NPM1, PCID2, PDCD4, PHF3, SEMA6D

Column: SC-013-D2SC00918H-s002.xlsx-Table_S4-Unnamed_5
Genes (46): CACYBP, CBX3, CCDC40, CHMP4B, DDX17, DDX21, DDX5, DNAJC8, EDF1, ENSA, FEN1, GTF2I, HNRNPA1, HNRNPC, HNRNPF, HNRNPK, HNRNPU, HTATSF1, KHDRBS1, KHSRP, KIAA1143, MAPRE1, MATR3, NOLC1, NONO, NPM1, NUCKS1, NUCLEOLIN, PARP1, PCNP, PSPC1, PUF60, RBM17, RPA1, SF3B2, SNRPA1, SNRPE, SRP14, SSB, SSRP1, SUB1, SUPT16H, TARDBP, THRAP3, U2SURP, UBE2E1
